Source: Rummagene, which extracts columns of genes from supplementary tables. Genes are given as human symbols even where the study used another organism, and not in the table's order.

Genes (329): UBE2D2, NOP10, LCP2, PMVK, DDX24, PAK2, NDUFB4, CTNNB1, LGALS9, CAST, SKP1, NT5C3A, LY6E, TPM4, IL27RA, PCED1B, FOXO1, PSMB1, PRDX1, CALCOCO2, ENO1, LPXN, SDF4, PPM1G, TXN, HSPB1, COPZ1, UBR5, COX17, NSD3, THADA, CMTM7, NECAP2, SUB1, SELENOT, HCLS1, HPRT1, KAT2B, OTUD5, NDFIP2, ABI1, PET100, STING1, REXO2, CDIP1, ADAM10, ISG15, SQSTM1, DNAJC15, GPHN, PTPRJ, POU2F2, SMYD3, PDE4B, SAMHD1, NF1, P2RY10, CD5, GAPDH, RPA1, CD82, PBX4, JPT1, HNRNPLL, ACTB, TBCB, TNIP2, RPS27L, ASXL1, FAM53B, BIRC3, LPAR2, MT1E, HSPA1A, CLTA, BBLN, STN1, VAMP8, ALDOA, SIT1, NPTN, SP110, CREM, LAP3, CTSB, TAGLN2, MAP3K5, HOXB2, BANP, TENT5C, RAC1, TMEM258, JAK1, CREB3L2, ANXA7, IL2RB, ATOX1, TPP1, CD79B, MRPL33, TRIM69, SIRPG, ACOT9, HDAC7, WSB1, PFN1, RHOH, PSMB8, MX1, MALT1, CSF1, IFI27L2, DDHD1, SCAND1, VPS13C, LY75, NUDT5, TRIM22, LYPLA1, ZC3H7A, C21orf91, IFI44L, LBH, GCHFR, RORA, ICA1, DOCK10, SGMS1, CIMAP1B, CD164, TMEM154, BRK1, SYNE2, NDUFC2, SNX9, HERPUD1, TOX2, SNAP23, LDLRAD4, GATA3, STAT1, BABAM2, LAG3, SMAP2, LIMS1, TLK1, CHMP2A, EFHD2, GRSF1, GTF3C6, ISCU, TM9SF2, TRAF3, BCL2, TNFRSF9, CLIC1, GRINA, RHBDD2, RNF213, SNX5, RAB9A, EIF2AK2, GMFG, NPC2, NDUFB1, ZFP36L1, AGTRAP, H3-3A, PHF11, CNIH1, CD58, BCL2L1, DAZAP2, PRDM1, LGALS3, CMTM3, NEDD9, C14orf119, SAR1B, HTATIP2, AKIRIN2, PAIP2, COX6B1, CASK, SFT2D1, NDFIP1, CLTB, EED, VCF1, TNFRSF14, UXS1, SELL, SEPTIN6, CNST, MAP1LC3A, NCOA3, NDUFA6, SHMT2, PGAM1, STK17B, LMBRD1, COX8A, CAMK2D, NDUFC1, DYNLRB1, MAP2K3, TANK, IFNAR2, RAP1A, ICAM3, ZBTB38, SUPT4H1, CUTA, SH2D2A, NSF, SUSD3, SAMSN1, NIBAN1, GABPB1, MRPS6, TNIK, GALM, FXYD5, ATP5F1E, AQP3, CLIP1, ARL6IP5, ATP6V1G1, SEC11C, TSPAN5, ARHGDIB, IL21R, DPP7, BCL3, NABP1, SERPINB9, FAM110A, PARK7, NOP58, NDUFV2, FOXN3, ERH, ADI1, G3BP2, ENTPD1, SEC14L1, PSAP, PRDX2, RAC2, IGFLR1, TCAF2, SAMD9, FCRL3, CKAP2, RAB11FIP1, LAT, ELOB, PTTG1, GBP4, NFKBIZ, TIMP1, TMBIM4, NFAT5, PSMA5, THEM4, HERC5, NDUFA13, IFI44, SPCS1, TXNDC11, TNIP1, UQCRB, NINJ1, NDUFB8, CD3D, VAMP5, UBE2L6, LCK, CCND2, MAT2B, SLC3A2, FKBP1A, BACH1, COX5B, CCM2, PRKAR1A, CNPY2, COXFA4, UNC119, ALDH9A1, CXCR3, UBE2D3, SUMO2, LGALS1, MORF4L1, UBE2B, ISG20, ATP6V0E1, RAB10, PRR13, DOK2, SP100, ZNF292, CDKN1B, CALM3, UBE2N, CMTM6, MAST4, ANKRD10, IL10RA, MAPKAPK3, EVI2A, CFLAR, SH3BGRL, CD247, CASP1, MAN1A2, CACYBP, CIRBP, ATP5IF1, GLCCI1, GOLGA8B, TXNDC17, CD59, ADK, MAF, NCOR2, HAPLN3, PIM3
Column: 401_2024_2719_MOESM2_ESM.xlsx-Supplementary_table_5-Unnamed_66

Genes (379): CD27, CSNK2B, TAP1, RIN3, SH3BGRL, GPI, PCGF5, DUSP4, TNIP3, CD3E, ARF6, CALR, CAPZB, CD63, LITAF, CBLB, ARPC2, RESF1, PHLDA1, SERF2, PARK7, PRDM1, KRAS, LAIR2, SOD1, CLIC3, NAP1L4, IQGAP1, PTPN7, UBE2F, AKIRIN2, LCP2, ATP8A1, CCL3, ORMDL3, CD38, TOX2, CD99, NDUFB3, PAG1, RGS2, YARS1, CLEC2D, NCOR2, UBE2L6, SIT1, PSMB8, PYHIN1, PHTF1, ZBTB38, JAML, ARL15, DGKZ, CHST12, PPP1CA, MAP4K1, LAG3, RALGDS, PARVG, PRDX6, SH3BGRL3, RNF167, PMF1, ZFP36L1, TIGIT, IFNG, ZEB2, SH2D1A, IFI6, PLSCR1, PSME2, ADGRE5, IDH2, SH3KBP1, SAMD9L, MRPL10, CCND2, IFI16, ITGAE, LRBA, PSME1, GAPDH, CFLAR, MT1E, SERPINB1, VAMP5, IGFLR1, ARPC4, NCALD, ARL6IP1, IL2RG, NELFCD, CD74, TRPS1, RNF115, CEMIP2, STAT3, TOMM5, WARS1, HCST, EOMES, TAX1BP1, AKAP5, CXCR6, SUPT3H, WNK1, ARL3, PLAAT3, VCAM1, ATP5MF, GBP5, FABP5, TOX, SNAP47, PPP1CC, GALM, CD8A, LASP1, SLF1, IRF2, PTPRJ, ARF5, UBE2V1, TMX1, FASLG, IFITM2, FAF1, IL2RB, DUSP5, WAS, CD7, RABGAP1L, LBH, ATXN1, CCL5, ACTN4, CAT, SP140, CRTAM, ASXL2, MSN, TSPAN5, BST2, EVL, POLD4, GABARAPL1, CELF2, MSI2, KLRK1, PYCARD, FUT8, PSTPIP1, SRRT, HNRNPLL, UCP2, PAXX, PLEKHF1, ZYX, DUSP2, DBI, CD96, UBB, HMOX1, TMEM179B, NR4A2, DYNLL1, RHOB, FKBP1A, PTPN6, TLN1, SYTL3, SH3BP1, FYN, PSMB9, TNFSF9, DUSP23, BACC1, LSM2, MYL6, CXCL13, CD3D, HSPB1, AP3S1, PSMA2, DRAP1, POMP, PTMS, MT1X, ARHGAP9, NKG7, HERPUD2, CLEC2B, FIBP, ACP5, CST7, BBLN, B3GNT2, CD70, KRT86, CALM3, PSMB10, PPP1R16B, GPR174, PTPRCAP, C11orf98, CHST11, GMDS, PLAAT4, PTPRA, MT1F, ARPC5L, RASA1, TSEN54, EVI2A, LSP1, SIRPG, TRAPPC1, FAM3C, RABAC1, HAVCR2, LCK, SLA, PRKCH, GBP2, GSTP1, ARAP2, OASL, IL6ST, RASSF1, COPZ1, CCL4, MAPRE2, PGAM1, GZMA, TWF2, DGKH, GZMB, ANXA5, CTSW, TRAF5, SAMSN1, DTHD1, SFMBT2, RBCK1, CTLA4, BCAS4, RAB1B, SRGN, ATP5F1C, HERPUD1, SYNGR2, IKZF3, PDIA6, PCED1B, ENTPD1, SUMO2, ENSA, TNFRSF1B, IGF2R, IRF9, CMC1, CCL4L2, RHOC, PTPN11, FOXN2, RAPGEF1, ADGRG1, CFL1, LYST, PRDX5, SEC11A, MCTP2, RHBDD2, SCAPER, SUB1, APOBEC3C, SRSF9, REEP5, HMGN3, PDCD1, CD2BP2, CTSD, PKM, RHOA, CD82, RASAL3, USP11, EIF1B, CD8B, KIR2DL4, LY6E, ATP5F1E, CTSS, PTPN22, KLRC2, CD3G, NELL2, SCAMP2, HIF1A, SEPTIN7, CREM, COTL1, SEM1, ID2, RUNX3, DNAJB14, ZBP1, BICDL1, IFI27L2, RNASEK, AIP, S100PBP, ITGB7, SLC7A5, GGA2, SLA2, PRF1, HOPX, IFI35, UBASH3B, WDR83OS, GPR137B, CLIC1, ETNK1, WDR1, ECI2, GFOD1, SRP14, KLRC4, KLRD1, PPM1M, ALOX5AP, THEMIS, APOBEC3G, GPR171, TRIM69, TPI1, G6PD, EID1, SRI, WBP1, PAM, BLOC1S1, APMAP, CTSC, SPTAN1, TNFRSF9, CD2, MT2A, PECAM1, RAB27A, POLR2G, ABI3, RGS1, EWSR1, ITGA4, UBC, SNX9, SIPA1L1, SH2D2A, DENND2D, AKAP13, INPP4B, RNF19A, PAPOLA, GALNT2, ATP5IF1, ITM2A, NBL1, RAB8B, GZMH, MAP4K3, RBPJ, TIMMDC1, CDK2AP2, CARS1, COMMD7, GTF2I, CDK6
Column: 401_2024_2719_MOESM2_ESM.xlsx-Supplementary_table_5-Unnamed_67

Genes (47): CCL7, CXCL9, IFIT3, OAS1, IRF7, APOBEC3A, OAS2, IFITM1, CXCL11, IDO1, IFIT2, IFI6, RIGI, IL1RN, ISG15, SAMD9L, MT2A, GBP4, EPSTI1, CCL2, IFI44L, OAS3, WARS1, UBE2L6, PLSCR1, ISG20, HERC5, IFI16, IFIH1, SAMD9, IFI44, CXCL10, LY6E, IFI35, TNFSF10, OASL, MX1, NT5C3A, XAF1, IFIT1, GBP1, RSAD2, STAT1, LGALS9, EIF2AK2, MX2, CCL8
Column: 401_2024_2719_MOESM2_ESM.xlsx-Supplementary_table_5-Unnamed_68

Paper: PMC10973076 (part 6 of 6)
